Paper: PMC3833109
Source: Rummagene, which extracts columns of genes from supplementary tables. Genes are given as human symbols even where the study used another organism, and not in the table's order.

Column: THROMB2013-948765.nxml--Protein
Caption: and for regulating the diversity of proteins and their biologic functions under (patho)physiologic conditions [1**2**]  Vascular factors modulated by miRNAsTFmiR-20amiR-126TFPI-2P2Y12eNOSVEGFmiR-492VEGF-R1
Genes (5): VEGFA NOS3 P2RY12 TF TFPI2
